Paper: PMC11213079
Gene lists read by software from the paper's tables and supplementary files (Rummagene). Names were converted to human gene symbols, whatever the organism studied; row order is not kept.

Column: nihpp-2024.06.19.24309087v1.nxml-Table_3-gene
Genes (27): TANK, PPIE, POLH, WAC, WDR47, FLNA, PANX1, PTPRD, HEY2, LARP4, ZMAT3, ZFYVE16, BRIP1, SLC29A2, ZNF644, PHACTR4, FASTK, TNRC6B, LYSMD3, WDFY3, TNK2, CAMKK2, EFNA1, CHCHD3, RTKN, DNAJC5, NAA50

Column: nihpp-2024.06.19.24309087v1.nxml-Table_5-target
Genes (7): BTK, MAP2K1, ERBB2, HMGCR, ADK, BRAF, SLC6A3
